Paper: PMC12820537
Source: Rummagene, which extracts columns of genes from supplementary tables. Genes are given as human symbols even where the study used another organism, and not in the table's order.

Column: JCP-241-0.nxml-Table_1-Coding_for
Genes (7): BGLAP, GAPDH, RUNX2, S1PR1, S1PR2, S1PR3, SP7
